Paper: PMC11588129
Gene lists read by software from the paper's tables and supplementary files (Rummagene). Names were converted to human gene symbols, whatever the organism studied; row order is not kept.

Column: pnas.2414187121.sapp.pdf-1-ID
Genes (11): GBP2, HEMK2, HSD17B10, IFIT1, IFNB1, MT-ND2, MT-ND3, PNPT1, PRORP, TRMT10C, USP18

Column: pnas.2414187121.sd12.xlsx-Sheet_1-gene_name
Genes (210): AARS2, ABCB10, ABHD11, ACAA2, ACACA, ACAD9, ACADM, ACADS, ACADSB, ACOT13, ACSM3, AHCYL1, AIFM2, AK3, AK4, ALDH1B1, ALDH2, ALDH6A1, ALDH9A1, APOOL, ATAD3A, ATP5MF, ATP5MJ, ATPSCKMT, BAD, BCAT2, BCL2L1, BCS1L, BOLA3, CAT, CHCHD2, CHCHD3, CMPK2, COA1, COA5, COMT, COMTD1, COQ4, COQ5, COX16, COX18, COX4I1, COX7A2L, COX7C, COXFA4, CRYZ, CYC1, DBT, DDX28, DHRS1, DHRS2, DMAC2, DMAC2L, DNAJA3, DNAJC30, DUT, ECH1, ECI1, ETFA, FARS2, FASN, FASTKD2, FASTKD4, FDPS, FDX2, FECH, FLAD1, FUNDC2, FXN, GADD45GIP1, GATB, GDAP1, GLRX2, GLUD2, GOLPH3, GPAM, GPD2, GTPBP10, HADH, HADHA, HADHB, HARS2, HDHD3, HIBCH, HINT1, HSDL2, HSPA9, IARS2, IDH3B, IMMT, LACTB, LARS2, LDHB, LETM1, LETMD1, LRPPRC, MALSU1, MARS2, MCCC1, MCCC2, MCL1, METTL17, MFN2, MGST3, MICU1, MRPL12, MRPL15, MRPL18, MRPL2, MRPL24, MRPL28, MRPL3, MRPL30, MRPL46, MRPL47, MRPL48, MRPL49, MRPL51, MRPL53, MRPL9, MRPS18A, MRPS18B, MRPS18C, MRPS24, MRPS31, MRS2, MT-ATP6, MT-CO2, MT-CYB, MT-ND2, MTCH1, MTCH2, MTG2, MTHFD2, MTX2, MUL1, MYO19, NARS2, NDUFA11, NDUFA12, NDUFA6, NDUFAF3, NDUFAF7, NDUFB3, NDUFB6, NDUFC2, NDUFS4, NDUFS5, NDUFV2, NFS1, NIPSNAP1, NIPSNAP2, NIT2, NT5DC3, NUDT19, NUDT5, OAT, OGDHL, OPA3, OXA1L, OXNAD1, PAICS, PARK7, PC, PDHX, PDPR, PHB2, PMAIP1, PMPCA, POLDIP2, PPA2, PPOX, PRDX5, PREPL, PRORP, PTCD1, PTCD2, PTCD3, PTGES2, PTPMT1, QRSL1, ROMO1, RSAD1, SDHA, SLC25A21, SLC25A4, SLIRP, SOD1, SPG7, SSBP1, STOM, SUCLG1, SUCLG2, SUOX, TFB1M, THEM4, TIMM17B, TIMM50, TIMMDC1, TMEM186, TMLHE, TOP1MT, TRMT10C, TRMU, TRUB2, UQCC3, UQCRH, VARS2, VDAC3, XPNPEP3
